Paper: PMC12053949
Gene lists read by software from the paper's tables and supplementary files (Rummagene). Names were converted to human gene symbols, whatever the organism studied; row order is not kept.

Column: pr5c00069_si_008.xlsx-Olink-UniProt_pairs-Unnamed_3; pr5c00069_si_008.xlsx-Olink-UniProt_pairs-Unnamed_5
Genes (1461): AARSD1 ABHD14B ABL1 ACAA1 ACAN ACE2 ACOX1 ACP5 ACP6 ACTA2 ACTN4 ACVRL1 ACY1 ADA ADA2 ADAM15 ADAM22 ADAM23 ADAM8 ADAMTS13 ADAMTS15 ADAMTS16 ADAMTS8 ADCYAP1R1 ADGRB3 ADGRE2 ADGRE5 ADGRG1 ADGRG2 ADH4 ADM AFP AGER AGR2 AGR3 AGRN AGRP AGXT AHCY AHSP AIF1 AIFM1 AK1 AKR1B1 AKR1C4 AKT1S1 AKT3 ALCAM ALDH1A1 ALDH3A1 ALPP AMBN AMBP AMFR AMIGO2 AMN AMY2A AMY2B ANG ANGPT1 ANGPT2 ANGPTL1 ANGPTL2 ANGPTL3 ANGPTL4 ANGPTL7 ANKRD54 ANPEP ANXA10 ANXA11 ANXA3 ANXA4 ANXA5 AOC1 AOC3 APBB1IP APEX1 APLP1 APOH APOM APP APRT AREG ARG1 ARHGAP1 ARHGAP25 ARHGEF12 ARID4B ARNT ARSA ARSB ART3 ARTN ASAH2 ASGR1 ATF2 ATG4A ATOX1 ATP5IF1 ATP5PO ATP6AP2 ATP6V1D ATP6V1F ATXN10 AXIN1 AXL AZU1 B4GALT1 B4GAT1 BACH1 BAG3 BAG6 BAIAP2 BAMBI BANK1 BAX BCAM BCAN BCL2L11 BCR BGN BID BIN2 BIRC2 BLMH BLVRB BMP4 BMP6 BOC BPIFB1 BRK1 BSG BST1 BST2 BTC BTN2A1 BTN3A2 C19orf12 C1QA C1QTNF1 C2 C2CD2L C4BPB CA1 CA11 CA12 CA13 CA14 CA2 CA3 CA4 CA5A CA6 CA9 CALB1 CALB2 CALCA CALCOCO1 CAMKK1 CANT1 CAPG CARHSP1 CASP1 CASP10 CASP2 CASP3 CASP8 CBLIF CBLN4 CC2D1A CCDC80 CCL11 CCL13 CCL14 CCL15 CCL16 CCL17 CCL18 CCL19 CCL2 CCL20 CCL21 CCL22 CCL23 CCL24 CCL25 CCL26 CCL27 CCL28 CCL3 CCL4 CCL5 CCL7 CCL8 CCN1 CCN2 CCN3 CCN4 CCN5 CCS CCT5 CD109 CD14 CD160 CD163 CD164 CD177 CD1C CD200 CD200R1 CD207 CD209 CD22 CD244 CD27 CD274 CD276 CD28 CD2AP CD300C CD300E CD300LF CD300LG CD302 CD33 CD34 CD38 CD4 CD40 CD40LG CD46 CD48 CD5 CD55 CD58 CD59 CD6 CD63 CD69 CD70 CD74 CD79B CD83 CD84 CD8A CD93 CD99 CD99L2 CDC27 CDC37 CDCP1 CDH1 CDH15 CDH17 CDH2 CDH3 CDH5 CDH6 CDHR1 CDHR2 CDHR5 CDKN1A CDKN2D CDNF CDON CDSN CEACAM1 CEACAM21 CEACAM3 CEACAM5 CEACAM8 CEBPB CELA3A CEP164 CEP20 CEP43 CEP85 CERT1 CES1 CES2 CES3 CETN2 CFC1 CGA CGREF1 CHAC2 CHEK2 CHGB CHI3L1 CHIT1 CHL1 CHMP1A CHRDL1 CHRDL2 CIAPIN1 CKAP4 CLC CLEC10A CLEC11A CLEC14A CLEC1A CLEC1B CLEC4A CLEC4C CLEC4D CLEC4G CLEC5A CLEC6A CLEC7A CLIP2 CLMP CLPP CLPS CLSPN CLSTN1 CLSTN2 CLTA CLUL1 CNDP1 CNPY2 CNPY4 CNST CNTN1 CNTN2 CNTN3 CNTN4 CNTN5 CNTNAP2 COL18A1 COL1A1 COL4A1 COL6A3 COL9A1 COLEC12 COMP COMT COPE CORO1A COX5B CPA1 CPA2 CPB1 CPE CPM CPPED1 CPVL CPXM1 CR2 CRACR2A CRADD CREG1 CRELD2 CRH CRHBP CRHR1 CRIM1 CRIP2 CRIPTO CRISP2 CRKL CRLF1 CRNN CRTAC1 CRTAM CRX CSF1 CSF2RA CSF3 CST3 CST5 CST6 CST7 CSTB CTF1 CTRB1 CTRC CTSB CTSC CTSD CTSF CTSH CTSL CTSO CTSS CTSV CTSZ CX3CL1 CXADR CXCL1 CXCL10 CXCL11 CXCL12 CXCL13 CXCL14 CXCL16 CXCL17 CXCL3 CXCL5 CXCL6 CXCL8 CXCL9 DAB2 DAG1 DAPP1 DARS1 DBI DBNL DCBLD2 DCN DCTN1 DCTN2 DCTN6 DCTPP1 DCXR DDAH1 DDC DDR1 DECR1 DFFA DGKZ DIABLO DKK1 DKK3 DKK4 DKKL1 DLK1 DLL1 DNAJA2 DNAJB1 DNAJB8 DNER DNMBP DNPH1 DOK2 DPEP1 DPEP2 DPP10 DPP4 DPP6 DPP7 DPT DPY30 DRAXIN DRG2 DSC2 DSG2 DSG3 DSG4 DTX3 DUOX2 DUSP3 EBAG9 EBI3 ECE1 EDA2R EDAR EDIL3 EFEMP1 EFNA1 EFNA4 EGF EGFL7 EGFR EGLN1 EIF4B EIF4EBP1 EIF4G1 EIF5A ELOA ENAH ENG ENO1 ENO2 ENPP2 ENPP5 ENPP7 ENTPD2 ENTPD5 ENTPD6 EPCAM EPHA1 EPHA10 EPHA2 EPHB4 EPHB6 EPHX2 EPO EPS8L2 ERBB2 ERBB3 ERBB4 ERBIN EREG ERP44 ESAM ESM1 EZR F11R F2R F3 F7 F9 FABP1 FABP2 FABP4 FABP5 FABP6 FABP9 FADD FAM3B FAM3C FAP FAS FASLG FBP1 FCAR FCER2 FCGR2A FCGR2B FCGR3B FCN2 FCRL1 FCRL2 FCRL3 FCRL5 FCRL6 FCRLB FEN1 FES FETUB FGF19 FGF2 FGF21 FGF23 FGF5 FGFBP1 FGFR2 FGR FHIT FIS1 FKBP1B FKBP4 FKBP5 FKBP7 FLI1 FLRT2 FLT1 FLT3 FLT3LG FLT4 FMNL1 FMR1 FOLR1 FOLR2 FOLR3 FOSB FOXO1 FOXO3 FRZB FST FSTL3 FUCA1 FURIN FUS FUT3 FUT5 FUT8 FXN FXYD5 FYB1 GAL GALNT10 GALNT2 GALNT3 GALNT7 GAS6 GBP2 GBP4 GCG GCNT1 GDF15 GDF2 GDNF GFAP GFER GFOD2 GFRA1 GFRA2 GFRA3 GGA1 GGH GGT1 GGT5 GH1 GH2 GHRHR GHRL GKN1 GLB1 GLO1 GLOD4 GLRX GLT8D2 GMPR GNE GNLY GOLM2 GOPC GP1BA GP2 GP6 GPA33 GPC1 GPC5 GPKOW GPNMB GPR37 GRAP2 GRK5 GRN GRPEL1 GSAP GSTA1 GSTA3 GSTP1 GUCA2A GUSB GYS1 GZMA GZMB GZMH HAGH HAO1 HARS1 HAVCR1 HAVCR2 HBEGF HBQ1 HCLS1 HDGF HEBP1 HEXIM1 HGF HGS HK2 HLA-DRA HLA-E HMBS HMOX1 HMOX2 HNMT HNRNPK HPCAL1 HPGDS HS3ST3B1 HS6ST1 HSD11B1 HSP90B1 HSPA1A HSPB1 HSPB6 HSPG2 HTRA2 HYAL1 HYOU1 ICA1 ICAM1 ICAM2 ICAM3 ICAM4 ICAM5 ICOSLG IDI2 IDS IDUA IFNG IFNGR1 IFNGR2 IFNL1 IFNLR1 IGF1R IGF2R IGFBP1 IGFBP2 IGFBP3 IGFBP4 IGFBP6 IGFBP7 IGFBPL1 IGSF3 IGSF8 IKBKG IKZF2 IL10 IL10RA IL10RB IL11 IL12A IL12B IL12RB1 IL13 IL13RA1 IL15 IL15RA IL16 IL17A IL17C IL17D IL17F IL17RA IL17RB IL18 IL18BP IL18R1 IL18RAP IL19 IL1A IL1B IL1R1 IL1R2 IL1RAP IL1RN IL2 IL20 IL20RA IL22RA1 IL24 IL27 IL2RA IL2RB IL32 IL33 IL33R IL34 IL36R IL3RA IL4 IL4R IL5 IL5RA IL6 IL6R IL6ST IL7 IL7R ILKAP IMPA1 ING1 INHBC INPP1 INPPL1 IPCEF1 IQGAP2 IRAG2 IRAK1 IRAK4 ISLR2 ISM1 ITGA11 ITGA5 ITGA6 ITGAM ITGAV ITGB1 ITGB1BP1 ITGB1BP2 ITGB2 ITGB5 ITGB6 ITGB7 ITIH3 ITM2A IVD JAM2 JCHAIN JUN KAZALD1 KCNIP4 KDR KEL KIFBP KIR2DL3 KIR3DL1 KIRREL2 KIT KITLG KLB KLK1 KLK10 KLK11 KLK12 KLK13 KLK14 KLK4 KLK6 KLK8 KLRB1 KLRD1 KRT14 KRT18 KRT19 KRT5 KYAT1 KYNU L1CAM LACTB2 LAG3 LAIR1 LAIR2 LAMA4 LAMP2 LAMP3 LAP3 LAT LAT2 LAYN LBP LBR LCN2 LDLR LEFTY2 LEP LEPR LGALS1 LGALS3 LGALS4 LGALS8 LGALS9 LGMN LHB LHPP LIF LIFR LILRA2 LILRA5 LILRB1 LILRB2 LILRB4 LILRB5 LPCAT2 LPL LPO LRIG1 LRP1 LRP11 LRPAP1 LRRC25 LRRN1 LSM1 LSP1 LTA LTA4H LTBP2 LTBP3 LTBR LTO1 LXN LY6D LY75 LY9 LY96 LYAR LYN LYPD1 LYPD3 LYPD8 MAD1L1 MAEA MAGED1 MANF MANSC1 MAP2K6 MAP3K5 MAP4K5 MAPK9 MAPT MARCO MASP1 MATN2 MATN3 MAVS MAX MB MCAM MCFD2 MDGA1 MDK MED18 MEGF10 MEGF9 MEP1B MEPE MERTK MESD MET METAP1 METAP1D METAP2 MFAP3 MFAP5 MFGE8 MGLL MGMT MIA MICA MICB MIF MILR1 MITD1 MLN MME MMP1 MMP10 MMP12 MMP13 MMP3 MMP7 MMP8 MMP9 MNDA MOG MPHOSPH8 MPI MPIG6B MPO MRPL46 MSLN MSMB MSR1 MSRA MSTN MTPN MUC13 MUC16 MVK MYO9B MYOC MZB1 MZT1 NAAA NADK NAMPT NBL1 NBN NCAM1 NCAM2 NCAN NCF2 NCK2 NCLN NCR1 NCS1 NDRG1 NDUFS6 NECTIN2 NECTIN4 NEFL NELL1 NELL2 NFASC NFATC1 NFATC3 NFKBIE NGF NID1 NID2 NINJ1 NME3 NMNAT1 NOMO1 NOS1 NOS3 NOTCH1 NOTCH3 NPDC1 NPM1 NPPB NPPC NPTN NPTX1 NPTXR NPY NRCAM NRP1 NRP2 NRTN NSFL1C NT5C3A NT5E NTF3 NTF4 NTRK2 NTRK3 NUB1 NUCB2 NUDC NUDT2 NUDT5 NXPH1 OBP2B ODAM OGFR OGN OLR1 OMD OMG OPTC OSCAR OSM OSMR OXT P4HB PADI2 PADI4 PAEP PAG1 PAK4 PAM PAMR1 PAPPA PARK7 PARP1 PBLD PCDH1 PCDH17 PCOLCE PCSK9 PDCD1 PDCD1LG2 PDCD5 PDCD6 PDGFA PDGFB PDGFC PDGFRA PDGFRB PDLIM7 PDP1 PEAR1 PEBP1 PECAM1 PFDN2 PFKFB2 PGF PGLYRP1 PHOSPHO1 PI3 PIGR PIK3AP1 PIK3IP1 PILRA PILRB PKLR PLA2G10 PLA2G15 PLA2G1B PLA2G2A PLA2G4A PLA2G7 PLAT PLAU PLAUR PLIN1 PLIN3 PLPBP PLTP PLXDC1 PLXNA4 PLXNB2 PLXNB3 PM20D1 PMVK PNLIPRP2 PNPT1 PODXL PODXL2 POLR2F PON2 PON3 PPCDC PPIB PPM1A PPME1 PPP1R12A PPP1R2 PPP1R9B PPP3R1 PPY PQBP1 PRCP PRDX1 PRDX3 PRDX5 PRDX6 PREB PRELP PRKAB1 PRKAR1A PRKCQ PRKRA PRL PROC PROK1 PRSS2 PRSS27 PRSS8 PRTFDC1 PRTG PRTN3 PSG1 PSIP1 PSMA1 PSMD9 PSME1 PSME2 PSMG3 PSPN PSRC1 PTEN PTGDS PTH1R PTK7 PTN PTPN1 PTPN6 PTPRF PTPRM PTPRN2 PTPRS PTS PTX3 PVALB PVR PXN QDPR QPCT RAB37 RAB6A RAB6B RABEPK RABGAP1L RAD23B RANGAP1 RARRES1 RARRES2 RASA1 RASSF2 RBKS RBP2 RBP5 RCOR1 REG1A REG1B REG3A REG4 RELT REN RET RETN RGMA RGMB RGS8 RHOC RIGI RILP RNASE3 RNASET2 RNF41 ROBO1 ROBO2 ROR1 RP2 RRM2 RRM2B RSPO1 RSPO3 RTBDN RTN4R RUVBL1 RWDD1 S100A11 S100A12 S100A16 S100A4 S100P SAMD9L SCAMP3 SCARA5 SCARB1 SCARB2 SCARF1 SCARF2 SCG2 SCG3 SCGB1A1 SCGB3A2 SCGN SCLY SCP2 SCRN1 SDC1 SDC4 SELE SELP SELPLG SEMA3F SEMA4C SEMA4D SEMA7A SEPTIN9 SERPINA11 SERPINA12 SERPINA9 SERPINB1 SERPINB5 SERPINB6 SERPINB8 SERPINB9 SERPINE1 SESTD1 SETMAR SEZ6L SEZ6L2 SF3B4 SFRP1 SFTPA1 SFTPA2 SFTPD SH2B3 SH2D1A SHMT1 SIAE SIGLEC1 SIGLEC10 SIGLEC15 SIGLEC5 SIGLEC6 SIGLEC7 SIGLEC9 SIRPA SIRPB1 SIRT2 SIRT5 SIT1 SKAP1 SKAP2 SLAMF1 SLAMF6 SLAMF7 SLAMF8 SLC16A1 SLC27A4 SLC39A14 SLC39A5 SLIT2 SLITRK2 SLITRK6 SMAD1 SMAD5 SMARCA2 SMOC1 SMOC2 SMPD1 SMPDL3A SNAP23 SNAP29 SNCG SNX9 SOD1 SOD2 SORCS2 SORD SORT1 SOST SPARC SPARCL1 SPINK1 SPINK4 SPINK5 SPINK6 SPINT1 SPINT2 SPOCK1 SPON1 SPON2 SPP1 SPRY2 SRC SRP14 SRPK2 SSB SSC4D SSC5D ST3GAL1 ST6GAL1 STAMBP STAT5B STC1 STC2 STIP1 STK11 STK24 STK4 STX16 STX4 STX6 STX8 STXBP3 SUGT1 SULT1A1 SULT2A1 SUMF2 SUSD1 SUSD2 TACC3 TACSTD2 TAFA5 TANK TARBP2 TBC1D17 TBC1D23 TBC1D5 TBCB TBCC TBL1X TCL1A TCL1B TCN2 TDRKH TEK TFF1 TFF2 TFF3 TFPI TFPI2 TFRC TGFA TGFB1 TGFBI TGFBR2 TGFBR3 TGM2 THBD THBS2 THBS4 THOP1 THPO THY1 TIA1 TIE1 TIGAR TIMD4 TIMP1 TIMP3 TIMP4 TINAGL1 TJAP1 TLR3 TMPRSS15 TMPRSS5 TMSB10 TNC TNF TNFAIP8 TNFRSF10A TNFRSF10B TNFRSF10C TNFRSF11A TNFRSF11B TNFRSF12A TNFRSF13B TNFRSF13C TNFRSF14 TNFRSF19 TNFRSF1A TNFRSF1B TNFRSF21 TNFRSF4 TNFRSF6B TNFRSF8 TNFRSF9 TNFSF10 TNFSF11 TNFSF12 TNFSF13 TNFSF13B TNFSF14 TNNI3 TNR TNXB TP53 TP53INP1 TPMT TPP1 TPPP3 TPSAB1 TPT1 TRAF2 TREM2 TREML2 TRIAP1 TRIM21 TRIM5 TSHB TSLP TSPAN1 TST TXLNA TXNDC15 TXNDC5 TXNRD1 TYMP TYRO3 UBAC1 ULBP2 UMOD USO1 USP8 UXS1 VAMP5 VASH1 VASN VAT1 VCAM1 VCAN VEGFA VEGFC VEGFD VIM VMO1 VNN2 VPS37A VPS53 VSIG4 VSIR VSTM1 VSTM2L VTA1 VTCN1 VWA1 VWC2 VWF WARS1 WAS WASF1 WASF3 WFDC12 WFDC2 WFIKKN1 WFIKKN2 WIF1 WNT9A WWP2 XCL1 XG XPNPEP2 XRCC4 YES1 YTHDF3 ZBTB16 ZBTB17

Column: pr5c00069_si_009.xlsx-Suppl_Data_4-Unnamed_9
Genes (1352): AARSD1 ABHD14B ABL1 ACAA1 ACAN ACE2 ACOX1 ACP5 ACP6 ACTA2 ACTN4 ACVRL1 ACY1 ADA ADA2 ADAM15 ADAM22 ADAM23 ADAM8 ADAMTS13 ADAMTS15 ADAMTS16 ADAMTS8 ADCYAP1R1 ADGRB3 ADGRE2 ADGRE5 ADGRG1 ADGRG2 ADH4 ADM AFP AGER AGR2 AGR3 AGRN AGRP AGXT AHCY AHSP AIF1 AIFM1 AK1 AKR1B1 AKR1C4 AKT1S1 AKT3 ALCAM ALDH1A1 ALDH3A1 ALPP AMBP AMIGO2 AMN AMY2A AMY2B ANG ANGPT1 ANGPT2 ANGPTL1 ANGPTL2 ANGPTL3 ANGPTL4 ANGPTL7 ANKRD54 ANPEP ANXA10 ANXA11 ANXA3 ANXA4 ANXA5 AOC1 AOC3 APBB1IP APEX1 APLP1 APOH APOM APP APRT AREG ARG1 ARHGAP1 ARHGAP25 ARHGEF12 ARID4B ARNT ARSA ARSB ART3 ARTN ASAH2 ASGR1 ATG4A ATOX1 ATP5IF1 ATP5PO ATP6V1F ATXN10 AXIN1 AXL AZU1 B4GALT1 B4GAT1 BACH1 BAG3 BAG6 BAIAP2 BAMBI BAX BCAM BCAN BCL2L11 BGN BID BIN2 BIRC2 BLMH BLVRB BMP4 BMP6 BOC BPIFB1 BRK1 BSG BST1 BST2 BTC BTN2A1 BTN3A2 C19orf12 C1QA C1QTNF1 C2 C2CD2L C4BPB CA1 CA11 CA12 CA13 CA14 CA2 CA3 CA4 CA5A CA6 CA9 CALB1 CALB2 CAMKK1 CANT1 CAPG CARHSP1 CASP1 CASP10 CASP2 CASP3 CASP8 CBLIF CBLN4 CCDC80 CCL11 CCL13 CCL14 CCL15 CCL16 CCL17 CCL18 CCL19 CCL2 CCL20 CCL21 CCL22 CCL23 CCL24 CCL25 CCL26 CCL27 CCL28 CCL3 CCL4 CCL5 CCL7 CCL8 CCN1 CCN2 CCN3 CCN4 CCN5 CCS CCT5 CD109 CD14 CD160 CD163 CD177 CD1C CD200 CD200R1 CD207 CD209 CD22 CD244 CD27 CD274 CD276 CD28 CD2AP CD300C CD300E CD300LF CD300LG CD302 CD33 CD34 CD38 CD4 CD40LG CD46 CD48 CD5 CD55 CD58 CD59 CD6 CD63 CD69 CD70 CD74 CD79B CD83 CD84 CD8A CD93 CD99L2 CDC27 CDC37 CDCP1 CDH1 CDH15 CDH17 CDH2 CDH3 CDH5 CDH6 CDHR1 CDHR2 CDHR5 CDKN1A CDKN2D CDNF CDON CDSN CEACAM21 CEACAM3 CEACAM5 CEACAM8 CEBPB CELA3A CEP20 CEP43 CERT1 CES1 CES2 CES3 CETN2 CFC1 CGA CGREF1 CHAC2 CHEK2 CHGB CHI3L1 CHIT1 CHL1 CHMP1A CHRDL1 CHRDL2 CIAPIN1 CKAP4 CLC CLEC10A CLEC11A CLEC14A CLEC1A CLEC1B CLEC4A CLEC4C CLEC4D CLEC4G CLEC5A CLEC6A CLEC7A CLMP CLPP CLPS CLSTN1 CLSTN2 CLTA CLUL1 CNDP1 CNPY4 CNTN1 CNTN2 CNTN3 CNTN4 CNTN5 CNTNAP2 COL18A1 COL1A1 COL4A1 COL6A3 COL9A1 COLEC12 COMP COMT COPE CORO1A COX5B CPA1 CPA2 CPB1 CPE CPM CPPED1 CPVL CPXM1 CR2 CRACR2A CRADD CREG1 CRH CRHBP CRIM1 CRIP2 CRIPTO CRISP2 CRKL CRLF1 CRNN CRTAC1 CRTAM CSF1 CSF2RA CSF3 CST3 CST5 CST6 CST7 CSTB CTF1 CTRB1 CTRC CTSB CTSC CTSD CTSF CTSH CTSO CTSS CTSV CTSZ CX3CL1 CXADR CXCL1 CXCL10 CXCL11 CXCL12 CXCL13 CXCL14 CXCL16 CXCL17 CXCL3 CXCL5 CXCL6 CXCL8 CXCL9 DAB2 DAG1 DAPP1 DARS1 DBI DBNL DCBLD2 DCN DCTN2 DCTN6 DCTPP1 DCXR DDAH1 DDC DDR1 DECR1 DFFA DIABLO DKK1 DKK3 DKK4 DKKL1 DLK1 DLL1 DNAJA2 DNAJB1 DNAJB8 DNER DNPH1 DOK2 DPEP1 DPEP2 DPP10 DPP4 DPP6 DPP7 DPT DPY30 DRAXIN DSC2 DSG2 DSG3 DSG4 DUSP3 EBAG9 EBI3 ECE1 EDA2R EDAR EDIL3 EFEMP1 EFNA1 EFNA4 EGF EGFR EGLN1 EIF4B EIF4EBP1 EIF4G1 EIF5A ENAH ENG ENO1 ENO2 ENPP2 ENPP5 ENPP7 ENTPD2 ENTPD5 ENTPD6 EPCAM EPHA1 EPHA10 EPHA2 EPHB4 EPHB6 EPHX2 EPO EPS8L2 ERBB2 ERBB3 ERBB4 EREG ERP44 ESAM ESM1 EZR F11R F2R F3 F7 F9 FABP1 FABP2 FABP4 FABP5 FABP6 FABP9 FADD FAM3B FAM3C FAP FAS FASLG FBP1 FCAR FCER2 FCGR2A FCGR2B FCGR3B FCN2 FCRL1 FCRL2 FCRL3 FCRL5 FCRL6 FCRLB FEN1 FES FETUB FGF19 FGF2 FGF21 FGF23 FGF5 FGFBP1 FGFR2 FGR FHIT FIS1 FKBP1B FKBP4 FKBP5 FKBP7 FLI1 FLRT2 FLT1 FLT3 FLT3LG FLT4 FMNL1 FMR1 FOLR1 FOLR2 FOLR3 FOSB FOXO1 FOXO3 FRZB FST FSTL3 FUCA1 FUS FUT3 FUT5 FUT8 FXN FYB1 GAL GALNT10 GALNT2 GALNT3 GAS6 GBP2 GCG GCNT1 GDF15 GDF2 GDNF GFAP GFER GFRA1 GFRA2 GFRA3 GGA1 GGH GGT5 GH1 GH2 GHRL GKN1 GLB1 GLO1 GLRX GLT8D2 GMPR GNE GNLY GOLM2 GP1BA GP2 GP6 GPA33 GPC1 GPC5 GPNMB GPR37 GRAP2 GRK5 GRN GRPEL1 GSTA1 GSTA3 GSTP1 GUSB GZMA GZMB GZMH HAGH HAO1 HARS1 HAVCR1 HAVCR2 HBEGF HBQ1 HCLS1 HDGF HEBP1 HEXIM1 HGF HGS HK2 HLA-E HMBS HMOX1 HMOX2 HNMT HNRNPK HPCAL1 HPGDS HS3ST3B1 HS6ST1 HSD11B1 HSP90B1 HSPA1A HSPB1 HSPB6 HSPG2 HTRA2 HYAL1 HYOU1 ICA1 ICAM1 ICAM2 ICAM3 ICAM4 ICAM5 ICOSLG IDI2 IDS IDUA IFNG IFNGR1 IFNGR2 IFNL1 IFNLR1 IGF1R IGF2R IGFBP1 IGFBP2 IGFBP3 IGFBP4 IGFBP6 IGFBP7 IGFBPL1 IGSF3 IGSF8 IKBKG IL10 IL10RA IL10RB IL11 IL12A IL12B IL12RB1 IL13 IL13RA1 IL15 IL15RA IL16 IL17A IL17C IL17D IL17F IL17RA IL17RB IL18 IL18BP IL18R1 IL18RAP IL19 IL1A IL1B IL1R1 IL1R2 IL1RAP IL1RN IL2 IL20 IL20RA IL22RA1 IL24 IL27 IL2RA IL2RB IL32 IL33R IL34 IL36R IL3RA IL4 IL4R IL5 IL5RA IL6 IL6R IL6ST IL7 IL7R ILKAP IMPA1 ING1 INHBC IRAG2 IRAK4 ISLR2 ISM1 ITGA11 ITGA5 ITGA6 ITGAM ITGAV ITGB1 ITGB1BP1 ITGB1BP2 ITGB2 ITGB5 ITGB6 ITGB7 ITIH3 ITM2A IVD JAM2 JCHAIN JUN KAZALD1 KCNIP4 KDR KEL KIFBP KIR2DL3 KIR3DL1 KIRREL2 KIT KITLG KLB KLK10 KLK11 KLK12 KLK13 KLK14 KLK4 KLK6 KLK8 KLRB1 KRT14 KRT18 KRT19 KRT5 KYAT1 KYNU L1CAM LACTB2 LAG3 LAIR1 LAIR2 LAMA4 LAMP2 LAMP3 LAP3 LAT LAT2 LAYN LBP LCN2 LDLR LEFTY2 LEP LEPR LGALS1 LGALS3 LGALS4 LGALS8 LGALS9 LGMN LHB LIF LIFR LILRA2 LILRA5 LILRB1 LILRB2 LILRB4 LILRB5 LPCAT2 LPL LPO LRIG1 LRP1 LRP11 LRPAP1 LRRC25 LRRN1 LSM1 LSP1 LTA LTA4H LTBP2 LTBP3 LTBR LTO1 LXN LY6D LY75 LY9 LY96 LYN LYPD1 LYPD3 LYPD8 MAD1L1 MAEA MAGED1 MANF MANSC1 MAP2K6 MAP3K5 MAP4K5 MAPK9 MAPT MARCO MASP1 MATN2 MATN3 MAVS MAX MB MCAM MDGA1 MDK MED18 MEGF10 MEP1B MEPE MERTK MESD MET METAP1 METAP1D METAP2 MFAP3 MFAP5 MFGE8 MGLL MGMT MIA MICA MICB MIF MILR1 MITD1 MLN MME MMP1 MMP10 MMP12 MMP13 MMP3 MMP7 MMP8 MMP9 MNDA MOG MPI MPIG6B MPO MRPL46 MSLN MSMB MSR1 MSRA MSTN MUC16 MVK MYOC MZB1 NAAA NADK NAMPT NBL1 NBN NCAM1 NCAM2 NCAN NCF2 NCK2 NCR1 NDRG1 NDUFS6 NECTIN2 NECTIN4 NEFL NELL1 NELL2 NFASC NFATC1 NFKBIE NGF NID1 NID2 NME3 NMNAT1 NOMO1 NOS3 NOTCH1 NOTCH3 NPDC1 NPM1 NPPB NPPC NPTN NPTX1 NPTXR NPY NRCAM NRP1 NRP2 NSFL1C NT5C3A NT5E NTF3 NTF4 NTRK2 NTRK3 NUB1 NUCB2 NUDC NUDT2 NUDT5 NXPH1 OBP2B OGFR OGN OLR1 OMD OMG OPTC OSCAR OSM OSMR OXT P4HB PADI2 PADI4 PAEP PAK4 PAM PAPPA PARK7 PARP1 PCDH1 PCDH17 PCOLCE PCSK9 PDCD1 PDCD1LG2 PDCD5 PDCD6 PDGFA PDGFB PDGFC PDGFRA PDGFRB PDLIM7 PDP1 PEAR1 PEBP1 PECAM1 PFDN2 PFKFB2 PGF PGLYRP1 PHOSPHO1 PI3 PIGR PIK3AP1 PIK3IP1 PILRA PILRB PKLR PLA2G10 PLA2G15 PLA2G1B PLA2G2A PLA2G4A PLA2G7 PLAT PLAU PLAUR PLIN1 PLIN3 PLPBP PLTP PLXDC1 PLXNA4 PLXNB2 PLXNB3 PM20D1 PMVK PNLIPRP2 PNPT1 PODXL PODXL2 POLR2F PON2 PON3 PPCDC PPIB PPM1A PPME1 PPP1R12A PPP1R2 PPP1R9B PPP3R1 PPY PQBP1 PRCP PRDX1 PRDX3 PRDX5 PRDX6 PREB PRELP PRKAB1 PRKAR1A PRKCQ PRKRA PRL PROC PROK1 PRSS2 PRSS27 PRSS8 PRTFDC1 PRTG PRTN3 PSG1 PSIP1 PSMA1 PSMD9 PSME1 PSME2 PSMG3 PSPN PTEN PTGDS PTH1R PTK7 PTN PTPN1 PTPN6 PTPRF PTPRM PTPRN2 PTPRS PTS PTX3 PVR PXN QDPR QPCT RAB37 RAB6A RAB6B RABEPK RABGAP1L RAD23B RANGAP1 RARRES1 RARRES2 RASA1 RASSF2 RBKS RBP2 RBP5 REG1A REG1B REG3A REG4 RELT REN RET RETN RGMA RGMB RGS8 RHOC RIGI RILP RNASE3 RNASET2 RNF41 ROBO1 ROBO2 ROR1 RP2 RRM2 RRM2B RSPO1 RSPO3 RTBDN RTN4R RUVBL1 RWDD1 S100A11 S100A12 S100A16 S100A4 S100P SCAMP3 SCARA5 SCARB1 SCARB2 SCARF1 SCARF2 SCG2 SCG3 SCGN SCLY SCP2 SELE SELP SELPLG SEMA3F SEMA4C SEMA4D SEMA7A SEPTIN9 SERPINA11 SERPINA12 SERPINA9 SERPINB1 SERPINB5 SERPINB6 SERPINB8 SERPINB9 SERPINE1 SESTD1 SETMAR SEZ6L SEZ6L2 SF3B4 SFRP1 SFTPA1 SFTPA2 SFTPD SH2B3 SH2D1A SHMT1 SIAE SIGLEC1 SIGLEC10 SIGLEC15 SIGLEC5 SIGLEC6 SIGLEC7 SIGLEC9 SIRPA SIRPB1 SIRT2 SIRT5 SIT1 SKAP2 SLAMF1 SLAMF6 SLAMF7 SLAMF8 SLC16A1 SLC39A5 SLIT2 SLITRK2 SLITRK6 SMAD1 SMAD5 SMARCA2 SMOC1 SMOC2 SMPD1 SMPDL3A SNAP23 SNAP29 SNCG SNX9 SOD1 SOD2 SORCS2 SORD SORT1 SOST SPARC SPARCL1 SPINK1 SPINK4 SPINK5 SPINK6 SPINT1 SPINT2 SPOCK1 SPON1 SPON2 SPP1 SPRY2 SRC SRP14 SRPK2 SSB ST3GAL1 ST6GAL1 STAMBP STAT5B STC1 STC2 STIP1 STK24 STK4 STX16 STX4 STX6 STX8 STXBP3 SUGT1 SULT1A1 SULT2A1 SUMF2 SUSD1 TACC3 TACSTD2 TAFA5 TANK TARBP2 TBC1D5 TBCB TBCC TBL1X TCL1A TCL1B TCN2 TEK TFF1 TFF2 TFF3 TFPI TFPI2 TFRC TGFA TGFB1 TGFBI TGFBR2 TGFBR3 TGM2 THBS2 THBS4 THOP1 THPO THY1 TIA1 TIE1 TIGAR TIMD4 TIMP1 TIMP3 TIMP4 TINAGL1 TJAP1 TLR3 TMPRSS15 TMPRSS5 TNC TNF TNFAIP8 TNFRSF10A TNFRSF10B TNFRSF11A TNFRSF11B TNFRSF12A TNFRSF13B TNFRSF13C TNFRSF14 TNFRSF19 TNFRSF1A TNFRSF1B TNFRSF21 TNFRSF4 TNFRSF6B TNFRSF8 TNFRSF9 TNFSF10 TNFSF11 TNFSF12 TNFSF13B TNFSF14 TNNI3 TNR TNXB TP53 TPMT TPP1 TPPP3 TPSAB1 TPT1 TREM2 TREML2 TRIAP1 TRIM21 TRIM5 TSHB TSLP TST TXLNA TXNDC15 TXNDC5 TXNRD1 TYMP TYRO3 UBAC1 ULBP2 UMOD USO1 USP8 UXS1 VAMP5 VASH1 VASN VAT1 VCAM1 VCAN VEGFA VEGFC VEGFD VIM VMO1 VNN2 VPS53 VSIG4 VSIR VSTM1 VSTM2L VTA1 VTCN1 VWA1 VWC2 VWF WARS1 WAS WFDC12 WFDC2 WFIKKN1 WFIKKN2 WIF1 WWP2 XCL1 XG XRCC4 YES1 ZBTB16

Column: pr5c00069_si_011.xlsx-Suppl_Data_6-Unnamed_3
Genes (1454): AARSD1 ABHD14B ABL1 ACAA1 ACAN ACE2 ACOX1 ACP5 ACP6 ACTA2 ACTN4 ACVRL1 ACY1 ADA ADA2 ADAM15 ADAM22 ADAM23 ADAM8 ADAMTS13 ADAMTS15 ADAMTS16 ADAMTS8 ADCYAP1R1 ADGRB3 ADGRE2 ADGRE5 ADGRG1 ADGRG2 ADH4 ADM AFP AGER AGR2 AGR3 AGRN AGRP AGXT AHCY AHSP AIF1 AIFM1 AK1 AKR1B1 AKR1C4 AKT1S1 AKT3 ALCAM ALDH1A1 ALDH3A1 ALPP AMBN AMBP AMFR AMIGO2 AMN AMY2A AMY2B ANG ANGPT1 ANGPT2 ANGPTL1 ANGPTL2 ANGPTL3 ANGPTL4 ANGPTL7 ANKRD54 ANPEP ANXA10 ANXA11 ANXA3 ANXA4 ANXA5 AOC1 AOC3 APBB1IP APEX1 APLP1 APOH APOM APP APRT AREG ARG1 ARHGAP1 ARHGAP25 ARHGEF12 ARID4B ARNT ARSA ARSB ART3 ARTN ASAH2 ASGR1 ATF2 ATG4A ATOX1 ATP5IF1 ATP5PO ATP6AP2 ATP6V1D ATP6V1F ATXN10 AXIN1 AXL AZU1 B4GALT1 B4GAT1 BACH1 BAG3 BAG6 BAIAP2 BAMBI BANK1 BAX BCAM BCAN BCL2L11 BCR BGN BID BIN2 BIRC2 BLMH BLVRB BMP4 BMP6 BOC BPIFB1 BRK1 BSG BST1 BST2 BTC BTN2A1 BTN3A2 C19orf12 C1QA C1QTNF1 C2 C2CD2L C4BPB CA1 CA11 CA12 CA13 CA14 CA2 CA3 CA4 CA5A CA6 CA9 CALB1 CALB2 CALCA CALCOCO1 CAMKK1 CANT1 CAPG CARHSP1 CASP1 CASP10 CASP2 CASP3 CASP8 CBLIF CBLN4 CC2D1A CCDC80 CCL11 CCL13 CCL14 CCL15 CCL16 CCL17 CCL18 CCL19 CCL2 CCL20 CCL21 CCL22 CCL23 CCL24 CCL25 CCL26 CCL27 CCL28 CCL3 CCL4 CCL5 CCL7 CCL8 CCN1 CCN2 CCN3 CCN4 CCN5 CCS CCT5 CD109 CD14 CD160 CD163 CD164 CD177 CD1C CD200 CD200R1 CD207 CD209 CD22 CD244 CD27 CD274 CD276 CD28 CD2AP CD300C CD300E CD300LF CD300LG CD302 CD33 CD34 CD38 CD4 CD40 CD40LG CD46 CD48 CD5 CD55 CD58 CD59 CD6 CD63 CD69 CD70 CD74 CD79B CD83 CD84 CD8A CD93 CD99 CD99L2 CDC27 CDC37 CDCP1 CDH1 CDH15 CDH17 CDH2 CDH3 CDH5 CDH6 CDHR1 CDHR2 CDHR5 CDKN1A CDKN2D CDNF CDON CDSN CEACAM1 CEACAM21 CEACAM3 CEACAM5 CEACAM8 CEBPB CELA3A CEP164 CEP20 CEP43 CEP85 CERT1 CES1 CES2 CES3 CETN2 CFC1 CGA CGREF1 CHAC2 CHEK2 CHGB CHI3L1 CHIT1 CHL1 CHMP1A CHRDL1 CHRDL2 CIAPIN1 CKAP4 CLC CLEC10A CLEC11A CLEC14A CLEC1A CLEC1B CLEC4A CLEC4C CLEC4D CLEC4G CLEC5A CLEC6A CLEC7A CLIP2 CLMP CLPP CLPS CLSPN CLSTN1 CLSTN2 CLTA CLUL1 CNDP1 CNPY2 CNPY4 CNST CNTN1 CNTN2 CNTN3 CNTN4 CNTN5 CNTNAP2 COL18A1 COL1A1 COL4A1 COL6A3 COL9A1 COLEC12 COMP COMT COPE CORO1A COX5B CPA1 CPA2 CPB1 CPE CPM CPPED1 CPVL CPXM1 CR2 CRACR2A CRADD CREG1 CRELD2 CRH CRHBP CRHR1 CRIM1 CRIP2 CRIPTO CRISP2 CRKL CRLF1 CRNN CRTAC1 CRTAM CRX CSF1 CSF2RA CSF3 CST3 CST5 CST6 CST7 CSTB CTF1 CTRB1 CTRC CTSB CTSC CTSD CTSF CTSH CTSL CTSO CTSS CTSV CTSZ CX3CL1 CXADR CXCL1 CXCL10 CXCL11 CXCL12 CXCL13 CXCL14 CXCL16 CXCL17 CXCL3 CXCL5 CXCL6 CXCL8 CXCL9 DAB2 DAG1 DAPP1 DARS1 DBI DBNL DCBLD2 DCN DCTN1 DCTN2 DCTN6 DCTPP1 DCXR DDAH1 DDC DDR1 DECR1 DFFA DGKZ DIABLO DKK1 DKK3 DKK4 DKKL1 DLK1 DLL1 DNAJA2 DNAJB1 DNAJB8 DNER DNMBP DNPH1 DOK2 DPEP1 DPEP2 DPP10 DPP4 DPP6 DPP7 DPT DPY30 DRAXIN DRG2 DSC2 DSG2 DSG3 DSG4 DTX3 DUOX2 DUSP3 EBAG9 ECE1 EDA2R EDAR EDIL3 EFEMP1 EFNA1 EFNA4 EGF EGFL7 EGFR EGLN1 EIF4B EIF4EBP1 EIF4G1 EIF5A ELOA ENAH ENG ENO1 ENO2 ENPP2 ENPP5 ENPP7 ENTPD2 ENTPD5 ENTPD6 EPCAM EPHA1 EPHA10 EPHA2 EPHB4 EPHB6 EPHX2 EPO EPS8L2 ERBB2 ERBB3 ERBB4 ERBIN EREG ERP44 ESAM ESM1 EZR F11R F2R F3 F7 F9 FABP1 FABP2 FABP4 FABP5 FABP6 FABP9 FADD FAM3B FAM3C FAP FAS FASLG FBP1 FCAR FCER2 FCGR2A FCGR2B FCGR3B FCN2 FCRL1 FCRL2 FCRL3 FCRL5 FCRL6 FCRLB FEN1 FES FETUB FGF19 FGF2 FGF21 FGF23 FGF5 FGFBP1 FGFR2 FGR FHIT FIS1 FKBP1B FKBP4 FKBP5 FKBP7 FLI1 FLRT2 FLT1 FLT3 FLT3LG FLT4 FMNL1 FMR1 FOLR1 FOLR2 FOLR3 FOSB FOXO1 FOXO3 FRZB FST FSTL3 FUCA1 FURIN FUS FUT8 FXN FXYD5 FYB1 GAL GALNT10 GALNT2 GALNT3 GALNT7 GAS6 GBP2 GBP4 GCG GCNT1 GDF15 GDF2 GDNF GFAP GFER GFOD2 GFRA1 GFRA2 GFRA3 GGA1 GGH GGT1 GGT5 GH1 GH2 GHRHR GHRL GKN1 GLB1 GLO1 GLOD4 GLRX GLT8D2 GMPR GNE GNLY GOLM2 GOPC GP1BA GP2 GP6 GPA33 GPC1 GPC5 GPKOW GPNMB GPR37 GRAP2 GRK5 GRN GRPEL1 GSAP GSTA1 GSTA3 GSTP1 GUCA2A GUSB GYS1 GZMA GZMB GZMH HAGH HAO1 HARS1 HAVCR1 HAVCR2 HBEGF HBQ1 HCLS1 HDGF HEBP1 HEXIM1 HGF HGS HK2 HLA-DRA HLA-E HMBS HMOX1 HMOX2 HNMT HNRNPK HPCAL1 HPGDS HS3ST3B1 HS6ST1 HSD11B1 HSP90B1 HSPA1A HSPB1 HSPB6 HSPG2 HTRA2 HYAL1 HYOU1 ICA1 ICAM1 ICAM2 ICAM3 ICAM4 ICAM5 ICOSLG IDI2 IDS IDUA IFNG IFNGR1 IFNGR2 IFNL1 IFNLR1 IGF1R IGF2R IGFBP1 IGFBP2 IGFBP3 IGFBP4 IGFBP6 IGFBP7 IGFBPL1 IGSF3 IGSF8 IKBKG IKZF2 IL10 IL10RA IL10RB IL11 IL12B IL12RB1 IL13 IL13RA1 IL15 IL15RA IL16 IL17A IL17C IL17D IL17F IL17RA IL17RB IL18 IL18BP IL18R1 IL18RAP IL19 IL1A IL1B IL1R1 IL1R2 IL1RAP IL1RN IL2 IL20 IL20RA IL22RA1 IL24 IL2RA IL2RB IL32 IL33 IL33R IL34 IL36R IL3RA IL4 IL4R IL5 IL5RA IL6 IL6R IL6ST IL7 IL7R ILKAP IMPA1 ING1 INHBC INPP1 INPPL1 IPCEF1 IQGAP2 IRAG2 IRAK1 IRAK4 ISLR2 ISM1 ITGA11 ITGA5 ITGA6 ITGAM ITGAV ITGB1 ITGB1BP1 ITGB1BP2 ITGB2 ITGB5 ITGB6 ITGB7 ITIH3 ITM2A IVD JAM2 JCHAIN JUN KAZALD1 KCNIP4 KDR KEL KIFBP KIR2DL3 KIR3DL1 KIRREL2 KIT KITLG KLB KLK1 KLK10 KLK11 KLK12 KLK13 KLK14 KLK4 KLK6 KLK8 KLRB1 KLRD1 KRT14 KRT18 KRT19 KRT5 KYAT1 KYNU L1CAM LACTB2 LAG3 LAIR1 LAIR2 LAMA4 LAMP2 LAMP3 LAP3 LAT LAT2 LAYN LBP LBR LCN2 LDLR LEFTY2 LEP LEPR LGALS1 LGALS3 LGALS4 LGALS8 LGALS9 LGMN LHB LHPP LIF LIFR LILRA2 LILRA5 LILRB1 LILRB2 LILRB4 LILRB5 LPCAT2 LPL LPO LRIG1 LRP1 LRP11 LRPAP1 LRRC25 LRRN1 LSM1 LSP1 LTA LTA4H LTBP2 LTBP3 LTBR LTO1 LXN LY6D LY75 LY9 LY96 LYAR LYN LYPD1 LYPD3 LYPD8 MAD1L1 MAEA MAGED1 MANF MANSC1 MAP2K6 MAP3K5 MAP4K5 MAPK9 MAPT MARCO MASP1 MATN2 MATN3 MAVS MAX MB MCAM MCFD2 MDGA1 MDK MED18 MEGF10 MEGF9 MEP1B MEPE MERTK MESD MET METAP1 METAP1D METAP2 MFAP3 MFAP5 MFGE8 MGLL MGMT MIA MIF MILR1 MITD1 MLN MME MMP1 MMP10 MMP12 MMP13 MMP3 MMP7 MMP8 MMP9 MNDA MOG MPHOSPH8 MPI MPIG6B MPO MRPL46 MSLN MSMB MSR1 MSRA MSTN MTPN MUC13 MUC16 MVK MYO9B MYOC MZB1 MZT1 NAAA NADK NAMPT NBL1 NBN NCAM1 NCAM2 NCAN NCF2 NCK2 NCLN NCR1 NCS1 NDRG1 NDUFS6 NECTIN2 NECTIN4 NEFL NELL1 NELL2 NFASC NFATC1 NFATC3 NFKBIE NGF NID1 NID2 NINJ1 NME3 NMNAT1 NOMO1 NOS1 NOS3 NOTCH1 NOTCH3 NPDC1 NPM1 NPPB NPPC NPTN NPTX1 NPTXR NPY NRCAM NRP1 NRP2 NRTN NSFL1C NT5C3A NT5E NTF3 NTF4 NTRK2 NTRK3 NUB1 NUCB2 NUDC NUDT2 NUDT5 NXPH1 OBP2B ODAM OGFR OGN OLR1 OMD OMG OPTC OSCAR OSM OSMR OXT P4HB PADI2 PADI4 PAEP PAG1 PAK4 PAM PAMR1 PAPPA PARK7 PARP1 PBLD PCDH1 PCDH17 PCOLCE PCSK9 PDCD1 PDCD1LG2 PDCD5 PDCD6 PDGFA PDGFB PDGFC PDGFRA PDGFRB PDLIM7 PDP1 PEAR1 PEBP1 PECAM1 PFDN2 PFKFB2 PGF PGLYRP1 PHOSPHO1 PI3 PIGR PIK3AP1 PIK3IP1 PILRA PILRB PKLR PLA2G10 PLA2G15 PLA2G1B PLA2G2A PLA2G4A PLA2G7 PLAT PLAU PLAUR PLIN1 PLIN3 PLPBP PLTP PLXDC1 PLXNA4 PLXNB2 PLXNB3 PM20D1 PMVK PNLIPRP2 PNPT1 PODXL PODXL2 POLR2F PON2 PON3 PPCDC PPIB PPM1A PPME1 PPP1R12A PPP1R2 PPP1R9B PPP3R1 PPY PQBP1 PRCP PRDX1 PRDX3 PRDX5 PRDX6 PREB PRELP PRKAB1 PRKAR1A PRKCQ PRKRA PRL PROC PROK1 PRSS2 PRSS27 PRSS8 PRTFDC1 PRTG PRTN3 PSG1 PSIP1 PSMA1 PSMD9 PSME1 PSME2 PSMG3 PSPN PSRC1 PTEN PTGDS PTH1R PTK7 PTN PTPN1 PTPN6 PTPRF PTPRM PTPRN2 PTPRS PTS PTX3 PVALB PVR PXN QDPR QPCT RAB37 RAB6A RAB6B RABEPK RABGAP1L RAD23B RANGAP1 RARRES1 RARRES2 RASA1 RASSF2 RBKS RBP2 RBP5 RCOR1 REG1A REG1B REG3A REG4 RELT REN RET RETN RGMA RGMB RGS8 RHOC RIGI RILP RNASE3 RNASET2 RNF41 ROBO1 ROBO2 ROR1 RP2 RRM2 RRM2B RSPO1 RSPO3 RTBDN RTN4R RUVBL1 RWDD1 S100A11 S100A12 S100A16 S100A4 S100P SAMD9L SCAMP3 SCARA5 SCARB1 SCARB2 SCARF1 SCARF2 SCG2 SCG3 SCGB1A1 SCGB3A2 SCGN SCLY SCP2 SCRN1 SDC1 SDC4 SELE SELP SELPLG SEMA3F SEMA4C SEMA4D SEMA7A SEPTIN9 SERPINA11 SERPINA12 SERPINA9 SERPINB1 SERPINB5 SERPINB6 SERPINB8 SERPINB9 SERPINE1 SESTD1 SETMAR SEZ6L SEZ6L2 SF3B4 SFRP1 SFTPA1 SFTPA2 SFTPD SH2B3 SH2D1A SHMT1 SIAE SIGLEC1 SIGLEC10 SIGLEC15 SIGLEC5 SIGLEC6 SIGLEC7 SIGLEC9 SIRPA SIRPB1 SIRT2 SIRT5 SIT1 SKAP1 SKAP2 SLAMF1 SLAMF6 SLAMF7 SLAMF8 SLC16A1 SLC27A4 SLC39A14 SLC39A5 SLIT2 SLITRK2 SLITRK6 SMAD1 SMAD5 SMARCA2 SMOC1 SMOC2 SMPD1 SMPDL3A SNAP23 SNAP29 SNCG SNX9 SOD1 SOD2 SORCS2 SORD SORT1 SOST SPARC SPARCL1 SPINK1 SPINK4 SPINK5 SPINK6 SPINT1 SPINT2 SPOCK1 SPON1 SPON2 SPP1 SPRY2 SRC SRP14 SRPK2 SSB SSC4D SSC5D ST3GAL1 ST6GAL1 STAMBP STAT5B STC1 STC2 STIP1 STK11 STK24 STK4 STX16 STX4 STX6 STX8 STXBP3 SUGT1 SULT1A1 SULT2A1 SUMF2 SUSD1 SUSD2 TACC3 TACSTD2 TAFA5 TANK TARBP2 TBC1D17 TBC1D23 TBC1D5 TBCB TBCC TBL1X TCL1A TCL1B TCN2 TDRKH TEK TFF1 TFF2 TFF3 TFPI TFPI2 TFRC TGFA TGFB1 TGFBI TGFBR2 TGFBR3 TGM2 THBD THBS2 THBS4 THOP1 THPO THY1 TIA1 TIE1 TIGAR TIMD4 TIMP1 TIMP3 TIMP4 TINAGL1 TJAP1 TLR3 TMPRSS15 TMPRSS5 TMSB10 TNC TNF TNFAIP8 TNFRSF10A TNFRSF10B TNFRSF10C TNFRSF11A TNFRSF11B TNFRSF12A TNFRSF13B TNFRSF13C TNFRSF14 TNFRSF19 TNFRSF1A TNFRSF1B TNFRSF21 TNFRSF4 TNFRSF6B TNFRSF8 TNFRSF9 TNFSF10 TNFSF11 TNFSF12 TNFSF13 TNFSF13B TNFSF14 TNNI3 TNR TNXB TP53 TP53INP1 TPMT TPP1 TPPP3 TPSAB1 TPT1 TRAF2 TREM2 TREML2 TRIAP1 TRIM21 TRIM5 TSHB TSLP TSPAN1 TST TXLNA TXNDC15 TXNDC5 TXNRD1 TYMP TYRO3 UBAC1 ULBP2 UMOD USO1 USP8 UXS1 VAMP5 VASH1 VASN VAT1 VCAM1 VCAN VEGFA VEGFC VEGFD VIM VMO1 VNN2 VPS37A VPS53 VSIG4 VSIR VSTM1 VSTM2L VTA1 VTCN1 VWA1 VWC2 VWF WARS1 WAS WASF1 WASF3 WFDC12 WFDC2 WFIKKN1 WFIKKN2 WIF1 WNT9A WWP2 XCL1 XG XPNPEP2 XRCC4 YES1 YTHDF3 ZBTB16 ZBTB17
